Paper: PMC6143166
Source: Rummagene, which extracts columns of genes from supplementary tables. Genes are given as human symbols even where the study used another organism, and not in the table's order.

Column: v1.xml-Table_2-Gene_or_near_gene
Genes (7): GSTT1 ADH1C MTR CASP8 MPO MT-ND3 GSTM1
